Paper: PMC12049778
Source: Rummagene, which extracts columns of genes from supplementary tables. Genes are given as human symbols even where the study used another organism, and not in the table's order.

Column: 12935_2025_3789_MOESM2_ESM.docx-0-Table_S1_The_list_of_475-panel_genes
Genes (54): BLM, ABL2, APC, ALK, ARID1B, BCL10, ARHGAP26, BMPR1A, BCL2, AKT1, BUB1B, ALDH2, BTK, BCL6, ARID2, ABL1, AKT3, BCL7A, BTLA, BRD4, BCL2L1, BCL2L11, BCL2L2, ARID1A, ABCB1, AIP, BTG2, BIRC3, BAP1, AXIN1, AXL, BCOR, BRCA1, BRCA2, ATRX, AURKA, BRAF, AKT2, BCL11B, AURKB, ACTB, AR, BARD1, BCR, ATR, BRIP1, B2M, ABCC2, BCORL1, ATM, ADH1B, AP3B1, ARID5B, ASXL1

Column: 12935_2025_3789_MOESM2_ESM.docx-0-Table_S1_The_list_of_475-panel_genes_1
Genes (55): CKS1B, DAXX, CHD8, CDKN2C, CDKN1C, CDK12, CDK4, CEBPA, DDX3X, CDA, CXCR4, CSF3R, CREBBP, CDKN2A, CD58, CALR, CCND1, CDK10, CYP19A1, CDKN2B, CDH1, CDC73, CCND2, CBL, CCND3, CTCF, CEP57, CD83, CBFB, CIITA, CYLD, CD274, DHFR, CTLA4, CYP2D6, CYP2A6, CDK8, CD22, CHEK1, CD74, CSF1R, CCT6B, CCNE1, CD28, CHEK2, DDR2, CTNNB1, CDKN1B, CD79A, CARD11, CD70, CDK6, CD79B, CBLB, CUX1

Column: 12935_2025_3789_MOESM2_ESM.docx-0-Table_S1_The_list_of_475-panel_genes_2
Genes (55): DUSP2, EPHA3, ERG, FANCE, FGFR2, FIP1L1, DNM2, FAT1, ETV4, ERBB2, EPCAM, ERBB4, FLT3, ETV1, FANCL, EZH2, EGR1, FGFR4, ECT2L, ERCC1, EED, FANCD2, ERCC4, EPHA2, DNMT3B, DNMT3A, EWSR1, FAS, DICER1, EGFR, FLT4, FANCG, FANCC, ERCC2, DPYD, ETV6, FANCA, FGFR1, ERBB3, FBXO11, FBXW7, FLT1, EP300, ESR1, FGFR3, ERCC3, DOT1L, FANCF, EBF1, DTX1, FH, FLCN, ECSIT, ETS1, ERCC5

Column: 12935_2025_3789_MOESM2_ESM.docx-0-Table_S1_The_list_of_475-panel_genes_3
Genes (55): GATA1, IDH2, HBA2, JAK1, FOXO3, GRIN2A, KDM2B, KLLN, KDR, HDAC4, KLHL6, KMT2D, IKZF3, IRF4, GNAQ, JAK3, HGF, GNA11, ID3, GSTP1, IL7R, HNF1A, GNA13, INPP4B, GATA3, GSTM1, IKZF1, IDH1, GATA2, HDAC2, IKZF2, INPP5D, JAK2, HBB, IGF1R, GSTT1, HBA1, GNAS, KDM5A, IRF1, KDM6A, HRAS, KMT2B, HDAC7, KIT, IKBKE, GADD45B, KRAS, HNF1B, HDAC1, JUN, JARID2, IRF8, FOXO1, KMT2C

Column: 12935_2025_3789_MOESM2_ESM.docx-0-Table_S1_The_list_of_475-panel_genes_4
Genes (55): LYN, MYD88, MTOR, MYH11, MAP2K2, MSH3, MPL, MYCN, NBN, MDM4, NTRK1, NF1, MSH6, NFKB1, LAMP1, NF2, MLH3, NSD1, MAP3K14, MAP2K1, MALT1, NOTCH1, NAT1, LMO1, MUTYH, LYST, NRAS, NT5C2, MCL1, MAP2K4, MDM2, MYC, NFKB2, NFKBIA, MLH1, NOTCH2, MAP3K1, MAF, MEF2B, MITF, NKX2-1, MTHFR, MEN1, NCSTN, MED12, MRE11, NQO1, MET, MAFB, MSH2, LMO2, LEF1, NPM1, NFKBIE, MGMT

Column: 12935_2025_3789_MOESM2_ESM.docx-0-Table_S1_The_list_of_475-panel_genes_5
Genes (55): NTRK3, RASGEF1A, PDCD1LG2, RAD51, PRF1, PTPN2, RAB27A, PTPRD, RAD50, PTPRO, POLE, PAX5, PAK3, RHOA, RB1, POT1, PML, PIK3R2, RAD21, RAF1, PDCD1, PRDM1, RET, RAC3, PGR, PHF6, PMS2, PALB2, P2RY8, PDGFRB, PAG1, PDK1, PTPN13, PPP2R1A, RELN, RARA, NUP98, PRKAR1A, RICTOR, PTCH1, PIK3CA, RECQL4, PBRM1, PDE11A, PC, PDGFRA, PHOX2B, PTEN, PIK3R1, PLCG2, PIM1, PTPN11, PMS1, PTPN6, PIK3CD

Column: 12935_2025_3789_MOESM2_ESM.docx-0-Table_S1_The_list_of_475-panel_genes_6
Genes (55): SDHD, SMC3, RNF43, SOX2, SRSF2, STXBP2, SPOP, SMARCA4, RUNX1, TCL1A, TERT, SMAD7, SMARCB1, STAT5B, STAT3, SOCS1, SPEN, SBDS, SDHB, SH2D1A, STAT6, SMO, SGK1, ROS1, SLC34A2, TEKT4, STIL, STMN1, SF3B1, SMAD2, SERP2, SETBP1, SUZ12, TET2, SYK, RPTOR, SDC4, SMAD4, SDHA, TAL1, RRM1, TGFBR2, STX11, SDHC, STAT5A, RUNX1T1, TBL1XR1, TEK, SRC, STAG2, SETD2, TCF3, SUFU, STK11, SMC1A

Column: 12935_2025_3789_MOESM2_ESM.docx-0-Table_S1_The_list_of_475-panel_genes_7
Genes (55): TP73, VHL, TRAF5, H1-4, HSD3B1, ZBTB7A, TOP1, ZNF2, TSC1, TUBB3, U2AF1, WT1, ZAP70, REL, SRY, FYN, POU2AF1, XRCC1, PTPRK, PTPN1, NSD2, SLC7A8, TOP2A, TNFRSF11A, UNC13D, UGT1A1, TNFRSF19, PPM1D, SH2B3, TNFRSF17, TLE1, XPO1, TSC2, TLE4, TRAF2, TP63, STT3A, TP53, TBX21, TPMT, TNFRSF14, TTF1, XIAP, TSHR, YAP1, XPC, TRAF3, RUNX3, HACE1, VEGFA, TMPRSS2, TNFAIP3, ZRSR2, TYMS, SRP72

Column: 12935_2025_3789_MOESM2_ESM.docx-0-Table_S1_The_list_of_475-panel_genes_8
Genes (34): MFHAS1, DDX41, ASXL2, ATG5, KLRK1, ITPKB, KIR3DL2, KLF2, MYCL, ETNK1, DHX15, DUSP22, PRKCB, KLRC1, CYP3A5, KLRC2, MAPK1, CYP2B6, CCR4, CYP2C9, EML4, KIF5B, MGA, BIRC5, KDM5C, KIR2DL4, CYP2C19, CYP3A4, FAT4, MAP4K3, BTG1, ASXL3, ANKRD26, KMT2A
